Paper: PMC7782548
Source: Rummagene, which extracts columns of genes from supplementary tables. Genes are given as human symbols even where the study used another organism, and not in the table's order.

Column: 41467_2020_Article_20310.nxml--Ligand
Caption: the binding free energies ΔG corrected for the presence of the funnel in Table **1**  Binding free energiesG1G2G3G4G5G6
Genes (5): C6orf47 BAG6 GPANK1 PRB3 CLIC1
